Source: Rummagene, which extracts columns of genes from supplementary tables. Genes are given as human symbols even where the study used another organism, and not in the table's order.

Genes (10): IL11, IL10, IL31, IL17A, IL18, IL22, IL6, IL37, IL4, IL13
Column: fphar-13-918771.nxml--Interleukins
Caption: many studies have shown that interleukins can also directly affect fibroblasts and epithelial cells (**Table 1**)  The role and underlying mechanism of interleukins in IPFIL-1βIL-4IL-6IL-8IL-10IL-11IL-13IL-17IL-18IL-22IL-24IL-25IL-31IL-37

Paper: PMC9204157
